Paper: PMC11334793
Gene lists read by software from the paper's tables and supplementary files (Rummagene). Names were converted to human gene symbols, whatever the organism studied; row order is not kept.

Column: main.nxml-Table_2-Related_enzymes
Genes (7): ALKBH5, FTO, METTL1, METTL14, METTL3, NSUN2, YTHDF3
